Source: Rummagene, which extracts columns of genes from supplementary tables. Genes are given as human symbols even where the study used another organism, and not in the table's order.

Genes (5): GAPDH, IL6, BCL2, IL13, IL11
Column: ijmm-48-04-05023.nxml--Gene
Caption: the 2−∆∆Cq method (27). The primer sequences used in this experiment are shown in **Table I**  Primers for the target genesBcl-2BaxIL-11IL-13Il-22IL-6Fra-1GAPDH

Paper: PMC8416141
